Source: Rummagene, which extracts columns of genes from supplementary tables. Genes are given as human symbols even where the study used another organism, and not in the table's order.

Genes (8): KRT6A, TGM1, CEACAM6, IVL, KRT18, KRT4, S100A9, GAPDH
Column: JO2022-9341731.nxml--Gene
Caption: expression of mRNA was normalized by GAPDH. The sequence of primers is shown in **Table 1**  Sequence of primers for RT-PCRS100A9ReverseCEACAM6TGM1IVLKRT6AKRT4KRT18GAPDH

Genes (372): TMEM87B, GHDC, DHRS3, CADM4, CLIC4, KRT15, S100A9, ACOT13, ACY1, NUCKS1, SEPTIN11, SLC25A20, DDTL, BUD23, NR4A3, TDP1, N4BP2L2, EIF3D, ACTR3, ITGA3, ZNF277, MELTF, CAV2, PPP1R18, MSMO1, TNPO2, DDX24, S100P, FAS, BCAM, KRT5, AHNAK2, AK1, C1D, ZNF385A, KRT13, F5, FLNB, CAPZA1, ACYP1, HAGH, HSPB1, NANS, PNKD, VMA22, EI24, TPD52, S100A7, XPO4, GPX8, MRS2, H1-3, MYH9, PLD3, AKR1C1, CLN5, KDM5A, FAM114A2, SP1, KNTC1, DHRS7B, H2AC7, PLEK2, CNN2, RAB5B, BRK1, LRRFIP2, CD47, LDHA, TPM4, KRT6B, PLOD2, HMMR, MDH1, HTATIP2, LAMA2, GSTO1, STARD5, EEF1A2, AGPAT2, ARPC4, CELSR1, TNS3, CRABP2, PDLIM5, MANF, STAMBP, SLC39A14, EXOC3, ASPRV1, SERPINB2, GLO1, GALNT2, PYCARD, ARF4, MTMR12, ACTN1, NDUFA12, HPCAL1, CNOT11, RHOT2, GNG10, SH3KBP1, ITPA, TMUB2, COMMD10, H2AC21, TKT, NPC2, S100A8, ANKRD28, STXBP1, ALDOA, WDR5, KRT16, FZD6, MORC3, BAD, PPA1, ECE1, CEACAM6, NDUFAF7, TMPO, APOC3, DSC3, EIF1AX, TUBA1A, KRT6A, ARPC3, SH3GL1, SLC16A3, IKBIP, SHKBP1, ADCK1, SLC49A4, ACTR1A, SCAP, CAPZA2, TNRC6B, ATP9A, SLCO4A1, ITSN1, TBCA, PDIA5, CTSV, ANXA1, ACSF2, PTGS1, TUBB3, PKP1, GSTK1, TOR3A, MRPL12, AREL1, HINT2, ARPC1A, CD59, TACC2, TFPI2, SLC25A21, CAP1, MAP4K3, ISCA2, IL1A, EHD2, MIF, GPR180, CTSA, H1-1, PARL, ATAD3B, EPHA2, PPP6R1, NPTN, LYPD3, KDELR1, SERPINB1, ACTN4, SPAG9, BANF1, C4BPA, EIF4ENIF1, ATF2, ATF7, ALB, GNB4, KYAT3, EED, GID4, MT1E, KRT12, SFXN5, MTAP, ABHD11, GGA1, RMND1, NAGA, NAA35, GNG5, PTTG1IP, TFRC, HDDC3, ATP2B4, ACTR5, TBC1D22A, TUBA1C, NUTF2, CALML3, ALCAM, CYP2S1, DHRS1, LMBRD2, PLXNB1, NRDC, SNX12, PTRH1, FANCD2, TBCC, EIF1, PLCH1, BCL3, RPL26L1, PEX13, SLC19A1, CD151, TP63, CELSR2, ITGA5, KRT7, GLUL, NME4, IFITM3, SEC31A, UNG, GALNT1, TIMP1, NTMT1, PTMA, DHRS9, H2AC4, INTS11, PRNP, LRP1, COPG2, FHL1, CALB2, CROT, FCF1, ACLY, ITGB1, ALDH2, SEZ6L2, RUFY2, LGALS8, MARCKS, DGAT1, APRT, S100A6, MIGA1, SNX9, RAB11FIP5, NIBAN2, VEZT, MX1, CPNE8, NEDD4L, NIBAN1, TSPAN13, CYP2A7, ADD1, ASB5, PAPSS1, ATP2A2, C19orf33, GDPD3, VPS28, YJU2, H1-10, RAB11A, MTPN, MED27, APBA1, RRBP1, CKAP2, JUN, RNF169, INSR, TALDO1, RABAC1, MTERF1, HK1, MCFD2, SETDB1, KRT3, NIP7, LRRC59, PHLDA3, SLC67A1, KRT19, DCP2, SHMT2, MYO10, ARPC2, CAPZB, ALDH3A1, SH3GLB2, FTL, TMEM237, HNRNPR, MPZL1, OSBP2, MRPS24, COMMD1, CKAP4, KRT72, DCPH1, DLST, KRT76, CMTM4, ZFYVE1, ACOT7, ZSCAN12, CNN3, EHD1, CD44, CAST, PTMS, RTCA, NME2, PRDX2, TGM1, USF1, COX7A2, NME1, SAMHD1, ENO2, GLB1, TMEM205, CFAP20, CTSL, BID, ACTN2, F11R, CNTN6, IFIT2, PSMG3, MBNL2, GUK1, PPP1CC, PRDX5, BPIFB3, ERG28, ATP1B1, HTT, EIF1B, GGCT, MECOM, SLC1A4, ALG6, CD99, UBR1, FN3K, MYH14, MT2A, MTG1, ALDH1L2, S100A2, PTK2, YIPF1, VIM, TSPAN31, PTBP2
Column: 9341731.f1.txt--GeneName
Caption: Supplementary Table 1  Click here for additional data file

Paper: PMC9444389
